Paper: PMC7908123
Gene lists read by software from the paper's tables and supplementary files (Rummagene). Names were converted to human gene symbols, whatever the organism studied; row order is not kept.

Column: ijerph-18-01170.nxml--Symbol
Caption: expressed genes in the dataset and targets of the transcriptional regulator identified is significant (**Table 3**)  Top five upstream regulatorsGATA1EPOBETRUNX1STAT3
Genes (23): C6orf62 CDV3 CLEC2D EIF1 FCER1A G0S2 HNRNPA1 HNRNPD HNRNPH1 ID1 IFT25 JUN KLF9 LGALS8 MCL1 MED6 MXD1 NR4A2 POLI RAD23B SLC16A3 SPTSSA STK17B
